Gene lists read by software from the paper's tables and supplementary files (Rummagene). Names were converted to human gene symbols, whatever the organism studied; row order is not kept.

Genes (5): ZNF804A CACNA1C TCF4 NRGN ANK3
Column: v1.xml-Table-Locus

Paper: PMC4188919
